Gene lists read by software from the paper's tables and supplementary files (Rummagene). Names were converted to human gene symbols, whatever the organism studied; row order is not kept.

Genes (14): NELFA, MTA3, POLR1C, RAB25, BLOC1S4, GRHL2, C6orf136, PET117, CNKSR1, GSTP1, MRPS26, C2orf15, OVOL2, CLDN7
Column: main.nxml-Table_1-SU

Genes (15): MANBAL, AKAP1, PRSS8, TCEA3, GSTP1, RAB25, TMC4, CNKSR1, SLC22A31, TM7SF2, DHODH, C2orf15, OVOL2, ELMO3, PPP1R1B
Column: main.nxml-Table_1-RF

Genes (14): MRPS26, EPCAM, GRHL2, RCCD1, C2orf15, OVOL2, POLR1C, KRTCAP3, PET117, CNKSR1, MRPS9, BLOC1S4, GSTP1, C6orf136
Column: main.nxml-Table_1-IG

Genes (14): SOX12, CPE, CLDN7, C6orf136, NAXE, MTA3, GRTP1, TXNL4A, RAB25, FKBP2, HGD, MRPS18A, ICA1, CNKSR1
Column: main.nxml-Table_1-GR

Genes (195): TMCO4, WDR90, DRC4, CDK11B, AHDC1, ZNF316, TMEM175, CLK2, RGL3, CCNL2, CCDC24, DVL1, TMEM39B, FCSK, SRSF4, NOL12, INO80E, INTS11, ZFTRAF1, ULK3, WDR6, CDK5RAP3, AKAP8L, HSF4, MED25, LRCH4, TMC4, GPN2, ELMO3, PHKG2, LRSAM1, LYPLA2, STXBP2, FBXO44, CCS, DMAP1, PLEKHH3, YPEL3, PERM1, NFYC, CROCC, SGSH, BICDL2, SYTL1, ATAD3B, FAAP20, RABEP2, NCDN, PICK1, PPIL2, ATG4B, ENGASE, PGAP3, RBBP8NL, SPG7, CDK11A, CPTP, TELO2, CCDC120, ARHGEF16, LLGL2, IRF3, HOOK2, POFUT2, TTC22, BSDC1, D2HGDH, SH3GLB2, KLHL17, KDF1, TUBGCP6, AXIN1, CTDSP1, RFX1, LRRC47, ZNF444, MTFR1L, ZFAND2B, HECTD3, SLC66A1, SGSM2, ZNF362, ABCC10, RAB40C, LPIN3, RHOT2, PLEKHN1, MICALL2, EPS8L1, GGA1, FBXW4, RHBDF1, ANKZF1, ZNF692, UBXN11, AGRN, RECQL5, TCEA3, KIAA0319L, MIB2, EPS8L2, WDR24, NOXA1, MED15, FAAH, LZTS2, PNPLA2, PEX14, EXOSC10, RASSF7, MECR, NXF1, LRRC75B, NUDC, CDK10, FHOD1, SNRNP70, RPS6KA1, MIIP, ALS2CL, NAA60, PHF1, MAPK8IP3, TBC1D17, ARRDC1, NISCH, TUT1, NHSL3, TCIRG1, CDK9, RGL2, CFAP410, FLYWCH1, MIGA2, ZBTB48, INO80B, C1orf159, CC2D1B, EXD3, CDK3, FBXL8, EVPL, HDAC10, CIAO3, EGLN2, COQ4, ZNF76, FBRS, CTBP1, WDTC1, TEPSIN, AP1G2, SH2B1, XKR8, SSH3, ARHGEF1, MAP3K6, SGSM3, TMEM222, GIGYF1, CCDC159, TSC2, TAF1C, GPATCH3, RNF220, IL17RC, SIRT3, IDUA, FAM193B, ADPRS, TJAP1, CDC42BPG, ROGDI, CRTC2, HYI, PIGQ, ZNF205, NAA80, ECHDC2, E4F1, ACAP3, NEK8, HDAC11, ZBTB17, AGAP3, TAOK2, DENND6B, DNAJB2, LDLRAP1, HMGCL, ANKS3, ZNF513, RHPN1, SIRT7, BRAT1
Column: mmc13.xlsx-bicor_list-Supplementary_Table_5_Genes_coexpressed_with_CNKSR1_identified_by_biweight_midcorrelation_bicor

Genes (12): TCEA3, TTC22, MED15, RPS6KA1, EPS8L1, NISCH, UBXN11, RGL2, PHF1, ECHDC2, FAAH, DMAP1
Column: mmc14.xlsx-coef-Supplementary_Table_6_Genes_identified_by_univariate_Cox_regression_and_the_coefficients_of_the_ten-gene_prognostic_model

Paper: PMC11019179
